Paper: PMC10859752
Source: Rummagene, which extracts columns of genes from supplementary tables. Genes are given as human symbols even where the study used another organism, and not in the table's order.

Column: Table_3.xlsx-Specific_Immunity-Unnamed_22
Genes (31): GATD3, PA2G4, STK16, CHP1, PRSS2, ACIN1, GRINA, SF3B3, HAT1, CETN1, BHMT, ZAN, BOLA3, AHSA1, SIAH1, YJU2, SETD7, CWC15, MSS51, NSUN6, CUTA, RTRAF, DHRS1, RNLS, NKAP, TIMM10, MYH6, LSM3, AK6, EMC9, SRPRB
